Gene lists read by software from the paper's tables and supplementary files (Rummagene). Names were converted to human gene symbols, whatever the organism studied; row order is not kept.

Genes (20): ANXA4, CCL3, CCR2, CCR7, CD63, CKS2, E2F2, E2F3, IFNG, KIT, KLF7, MOXD1, NAGK, PDCD1, PRDM1, SYNJ2, TCF7, TOX2, WARS1, ZBTB32
Column: pnas.2404536121.sapp.pdf-10-SERPINB9

Genes (8): EOMES, ETS1, IRF1, IRF7, IRF8, RUNX2, RUNX3, TBX21
Column: pnas.2404536121.sapp.pdf-10-Unnamed_2

Genes (13): BCL2A1, CCR7, FCER1G, GATA3, GZMM, IKZF2, IL7R, LEF1, MT-CO1, MT-CO2, S100A4, TCF7, TOX2
Column: pnas.2404536121.sapp.pdf-11-SELL_3

Genes (13): BCL3, CCL5, GZMA, GZMK, IDO1, IL2RA, LY6E, MKI67, PDCD1, PDCD4, TNFRSF18, TOP2A, UBE2C
Column: pnas.2404536121.sapp.pdf-11-IFI27L2

Genes (13): BCL2L11, BHLHE40, CD69, HOPX, ID3, IL2RB, LYSMD2, NR4A2, SH2D1A, SH2D2A, SOX4, TIGIT, TOX
Column: pnas.2404536121.sapp.pdf-11-CX3CR1

Genes (2164): AAAS, AAMP, AARS1, AASDHPPT, ABHD16A, ABI3, ABRACL, ACADVL, ACAP1, ACAT2, ACO2, ACOT7, ACOT9, ACP1, ACP5, ACSL5, ACTB, ACTG1, ACTN1, ACTN4, ACTR3, ADA, ADAM10, ADD1, ADD3, ADGRE5, ADIPOR1, ADIRF, ADK, ADM5, ADRM1, ADSL, AFG3L2, AGGF1, AGTRAP, AHCY, AHNAK, AIFM1, AIMP1, AIP, AK2, AKAP13, AKNA, ALDH2, ALDOA, ALKBH7, ALYREF, AMZ2, ANAPC11, ANAPC15, ANKRD11, ANKRD12, ANP32A, ANP32B, ANP32E, ANXA1, ANXA2, ANXA5, AOPEP, AP1M1, AP2M1, AP2S1, AP3S1, APBB1IP, APEX1, APH1A, APRT, ARAF, ARF1, ARF3, ARF4, ARF5, ARFGAP3, ARGLU1, ARHGAP1, ARHGAP11A, ARHGAP15, ARHGAP4, ARHGAP45, ARHGAP9, ARHGDIA, ARHGDIB, ARHGEF39, ARID1A, ARID2, ARID4A, ARID4B, ARID5B, ARL14EP, ARL5A, ARL6IP1, ARL6IP5, ARL6IP6, ARL8B, ARPC1A, ARPC1B, ARPC2, ARPC3, ARPC4, ARPC5, ARPC5L, ARPP19, ARRB2, ARRDC1, ASF1B, ASMTL, ASPM, ASXL2, ATAD2, ATAD5, ATF4, ATG101, ATG12, ATG3, ATIC, ATOX1, ATP11B, ATP13A3, ATP1A1, ATP1B3, ATP2A3, ATP2B1, ATP5F1A, ATP5F1B, ATP5F1C, ATP5F1D, ATP5F1E, ATP5IF1, ATP5MC1, ATP5MC2, ATP5MC3, ATP5ME, ATP5MF, ATP5MG, ATP5MJ, ATP5MK, ATP5PB, ATP5PF, ATP5PO, ATP6AP2, ATP6V0A2, ATP6V0B, ATP6V0D1, ATP6V1E1, ATP6V1G1, ATP8A1, ATRX, ATXN10, ATXN7L3B, AUP1, AURKA, AURKB, AZIN1, B2M, B4GALT1, BAG6, BAK1, BANF1, BARD1, BATF, BAX, BAZ1B, BCAP31, BCCIP, BCL2A1, BCL2L11, BCL2L12, BCL3, BCL7C, BCLAF1, BHLHE40, BID, BIN1, BIN2, BIRC3, BIRC5, BLK, BLOC1S2, BNIP3L, BOLA3, BORA, BRCA1, BRCA2, BRD2, BRD7, BRI3, BRI3BP, BRK1, BSG, BTF3, BTF3L4, BTG1, BUB1, BUB1B, BUB3, BUD23, BUD31, BZW1, C1QBP, CAB39, CACYBP, CALM1, CALM2, CALM3, CALR, CANX, CAP1, CAPG, CAPN2, CAPNS1, CAPRIN1, CAPZA1, CAPZA2, CAPZB, CARD19, CARHSP1, CASP6, CASP8AP2, CBFB, CBLB, CBX3, CBX5, CCAR1, CCDC107, CCDC12, CCDC167, CCDC34, CCDC50, CCDC59, CCL3, CCL4, CCL5, CCNA2, CCNB1, CCNB2, CCND2, CCND3, CCNF, CCNG1, CCNI, CCNL1, CCNT2, CCR5, CCR7, CCS, CCT2, CCT3, CCT4, CCT5, CCT6A, CCT7, CD163L1, CD164, CD2, CD244, CD247, CD27, CD2AP, CD320, CD37, CD3D, CD3E, CD3G, CD44, CD46, CD47, CD48, CD5, CD52, CD53, CD6, CD63, CD69, CD74, CD79A, CD81, CD82, CD8A, CD8B, CD96, CD99, CDC16, CDC20, CDC25B, CDC27, CDC37, CDC42, CDC42SE1, CDC45, CDC50A, CDC5L, CDC6, CDCA2, CDCA3, CDCA8, CDK1, CDK2, CDK2AP1, CDK2AP2, CDK4, CDKN1A, CDKN1B, CDKN2D, CDKN3, CDT1, CEBPD, CEBPG, CEBPZ, CEBPZOS, CEMIP2, CENPA, CENPC, CENPE, CENPF, CENPH, CENPK, CENPM, CENPN, CENPO, CENPS, CENPT, CENPU, CENPW, CENPX, CEP44, CEP55, CEP57, CEP78, CEP83, CERS2, CERS5, CFL1, CGGBP1, CHAF1A, CHAF1B, CHCHD1, CHCHD2, CHCHD5, CHCHD7, CHD1, CHD4, CHIC2, CHID1, CHMP1A, CHMP2A, CHMP4B, CHMP6, CHRAC1, CHTOP, CIAO2A, CIAO2B, CIB1, CIP2A, CIRBP, CISD1, CISD2, CISD3, CITED2, CKAP2, CKAP2L, CKAP5, CKS1B, CKS2, CLCN3, CLDND1, CLEC2B, CLIC1, CLIC4, CLINT1, CLK1, CLSPN, CLTA, CLTC, CMC1, CMC2, CMIP, CMTM6, CMTM7, CNBP, CNIH1, CNIH4, CNN2, CNOT4, CNOT6L, CNOT7, CNOT9, CNP, CNPY2, COMMD1, COMMD3, COMMD4, COMMD7, COPE, COPRS, COPS3, COPS5, COPS6, COPS9, CORO1A, COTL1, COX17, COX4I1, COX5A, COX5B, COX6A1, COX6B1, COX7A2, COX7A2L, COX7B, COX7C, COX8A, COXFA4, CPNE1, CPSF6, CPTP, CREB3L1, CRELD2, CREM, CRIP1, CRIPT, CRYBB1, CSDE1, CSK, CSNK1A1, CSNK1D, CSNK2B, CSRP1, CST3, CST7, CSTB, CTNNBIP1, CTSA, CTSB, CTSC, CTSD, CTSS, CTSW, CUEDC2, CUTA, CWC15, CX3CR1, CXCL16, CXCR3, CXCR4, CXCR6, CYB561D2, CYB5B, CYB5R3, CYBA, CYBC1, CYC1, CYCS, CYP51A1, CYRIB, CYSTM1, CYTIP, DAD1, DAP, DAPL1, DARS1, DAZAP1, DAZAP2, DBF4, DBI, DBN1, DBNL, DCPS, DCUN1D5, DDIT3, DDOST, DDRGK1, DDT, DDX19B, DDX21, DDX24, DDX39A, DDX39B, DDX46, DDX5, DEDD, DEGS1, DEK, DENND1C, DENND2D, DENR, DEPDC1B, DESI1, DGUOK, DHFR, DHX36, DIABLO, DIAPH1, DKC1, DLGAP5, DNAJA1, DNAJA4, DNAJC15, DNAJC19, DNAJC2, DNAJC21, DNAJC3, DNAJC8, DNM2, DNMT1, DNTTIP2, DOCK10, DOCK11, DPF2, DPY30, DRAP1, DSTN, DTD1, DTX3L, DTYMK, DUSP2, DUT, DYNC1H1, DYNC2I2, DYNLL1, DYNLRB1, E2F8, ECT2, EDF1, EEF1A1, EEF1AKMT2, EEF1B2, EEF1D, EEF1G, EEF2, EEIG1, EFHD2, EGLN3, EHD1, EIF1, EIF1AX, EIF1B, EIF2S1, EIF2S2, EIF2S3, EIF3CL, EIF3E, EIF3F, EIF3G, EIF3I, EIF3J, EIF3K, EIF3M, EIF4A1, EIF4A2, EIF4A3, EIF4E, EIF4G1, EIF4G2, EIF4H, EIF5, EIF5A, EIF6, ELF2, ELMO1, ELOB, ELOC, ELOVL1, ELOVL5, EMC3, EMC6, EMC7, EMC9, EMD, EML4, EMP3, ENDOG, ENO1, ENSA, ENTPD2, ENY2, EOMES, EPB41, EPC1, EPN1, EPRS1, EPSTI1, ERAP2, ERCC1, ERH, ESCO2, ESPL1, ESYT1, ESYT2, ETF1, ETFB, ETHE1, ETS1, EWSR1, EZH2, EZR, F2R, FABP3, FABP5, FADD, FAM107B, FAM120A, FAM162A, FAM168B, FAM174C, FAM32A, FAM50A, FASLG, FAU, FBL, FBXO5, FBXO9, FCER1G, FCGR3A, FCGRT, FDX1, FEN1, FERMT3, FHL2, FIP1L1, FKBP1A, FKBP2, FKBP3, FKBP4, FKBP8, FLNA, FLNB, FLOT1, FLT3LG, FLVCR1, FMNL3, FNBP1, FNBP4, FOXM1, FOXP1, FTH1, FTL, FUBP1, FUNDC2, FUS, FXR1, FXYD5, FXYD6, FYB1, FYRD1, G3BP1, G3BP2, GABARAP, GABARAPL1, GABARAPL2, GALK1, GALNT1, GANAB, GAPDH, GARS1, GATA3, GCNT1, GCSAML, GDI2, GEMIN8, GET3, GFER, GGCT, GHITM, GIMAP4, GIMAP6, GIMAP7, GINS1, GINS2, GINS4, GLG1, GLIPR2, GLRX, GLRX2, GLRX3, GLRX5, GLS, GMCL1, GMDS, GMFG, GMNN, GNA15, GNAI2, GNAI3, GNB2, GNG10, GNG2, GNG5, GNLY, GNPTAB, GNPTG, GOLGA7, GOLGB1, GOT2, GPAA1, GPCPD1, GPR132, GPR171, GPR183, GPR35, GPX1, GRAMD2B, GRB2, GRINA, GRK6, GRPEL1, GSN, GSPT1, GSTK1, GSTP1, GTF2A2, GTF2H5, GTPBP4, GTSE1, GYG1, GYPC, GZMA, GZMK, H1-10, H1-4, H2AC21, H2AC6, H2AJ, H2AZ1, H2AZ2, H2BC12, H2BC15, H3-3A, H3-3B, H3C12, H4C2, HADHA, HAT1, HAUS4, HBS1L, HCLS1, HCST, HDAC1, HDAC2, HDGF, HDGFL2, HERPUD1, HES6, HIF1A, HINT1, HINT2, HJURP, HK1, HLTF, HM13, HMGA1, HMGB1, HMGB2, HMGCR, HMGCS1, HMGN1, HMGN5, HMMR, HNRNPA1, HNRNPA2B1, HNRNPA3, HNRNPAB, HNRNPD, HNRNPDL, HNRNPF, HNRNPH1, HNRNPH3, HNRNPK, HNRNPL, HNRNPM, HNRNPU, HNRNPUL1, HOPX, HP1BP3, HPCAL1, HPF1, HPRT1, HRAS, HSD17B11, HSF1, HSH2D, HSP90AA1, HSP90AB1, HSP90B1, HSPA5, HSPA8, HSPA9, HSPB1, HSPD1, HSPE1, HUWE1, HYPK, IARS2, ICOS, ID1, ID2, ID3, IDH2, IDH3G, IDI1, IDO1, IER2, IFI16, IFI27L2, IFI30, IFI6, IFITM1, IFNGR1, IGF2R, IGFBP7, IGFLR1, IK, IKZF1, IKZF2, IKZF3, IL17RA, IL21R, IL27RA, IL2RA, IL2RB, IL2RG, IL32, IL4R, IL7R, ILK, ILKAP, IMMT, INCENP, ING4, INO80C, INPP5D, IPO5, IQGAP1, IRF1, IRF3, IRF4, IRF9, ISCU, ISG15, ISG20, ITGA1, ITGA4, ITGAE, ITGAL, ITGB1, ITGB2, ITGB7, ITM2B, ITM2C, ITPA, JAK1, JAM3, JAML, JPT1, JTB, JUNB, JUND, KARS1, KATNA1, KCNA3, KCTD12, KDELR1, KDELR2, KGD4, KHDRBS1, KHSRP, KIF11, KIF15, KIF18B, KIF20A, KIF20B, KIF22, KIF23, KIF2C, KIF4A, KIF5B, KIFC1, KIR2DL5A, KIR2DS1, KLF10, KLF2, KLF6, KLRB1, KLRD1, KLRK1, KMT2E, KNL1, KNSTRN, KPNA2, KRAS, KRTCAP2, KTN1, LAG3, LAMP1, LAMP2, LAMP3, LAMTOR2, LAMTOR5, LAP3, LAPTM4A, LAPTM5, LASP1, LAT, LAT2, LBH, LBR, LCK, LCP1, LCP2, LDHA, LDHB, LDLRAD4, LDLRAP1, LEF1, LEPROTL1, LGALS1, LGALS3, LGALS9, LGMN, LIG1, LIMD2, LITAF, LLPH, LMAN1, LMAN2, LMNA, LMNB1, LMNB2, LNPEP, LNPK, LRP10, LRPAP1, LSM12, LSM14A, LSM2, LSM3, LSM4, LSM5, LSM6, LSM7, LSM8, LSP1, LTB, LUC7L, LUC7L3, LXN, LY6E, LY75, LY9, LYPLA2, LYRM4, LYSMD2, M6PR, MACF1, MACROH2A1, MAD2L2, MAF1, MAGOH, MAGOHB, MALT1, MANF, MAP1LC3A, MAP1LC3B, MAP2K1, MAP2K2, MAP2K3, MAP3K8, MAP4K1, MAP4K2, MAPK1IP1L, MAPK3, MAPRE1, MARCKSL1, MAT2B, MATK, MATR3, MAX, MAZ, MBD2, MBNL1, MBOAT7, MCL1, MCM10, MCM2, MCM3, MCM4, MCM5, MCM6, MCM7, MDH1, MDH2, MDM2, MEA1, MEAF6, MED10, MED21, MED30, MED4, MESD, METAP2, METTL26, METTL9, MFF, MFNG, MGAT5, MGST1, MIA3, MICOS10, MICU2, MIEN1, MIF, MIS18A, MIS18BP1, MKI67, MKNK1, MLF2, MMADHC, MMD, MND1, MOB1A, MOB2, MOB3A, MORF4L1, MOXD1, MPC1, MPC2, MPHOSPH8, MPHOSPH9, MPP1, MPST, MPV17L2, MRFAP1L1, MRPL10, MRPL11, MRPL12, MRPL16, MRPL17, MRPL18, MRPL20, MRPL21, MRPL27, MRPL36, MRPL41, MRPL42, MRPL52, MRPL53, MRPL54, MRPL55, MRPL9, MRPS14, MRPS16, MRPS2, MRPS23, MRPS24, MRPS25, MRPS26, MRPS6, MS4A8, MSH2, MSL3, MSMO1, MSN, MSRB1, MT-ATP6, MT-ATP8, MT-CO1, MT-CO2, MT-CO3, MT-CYB, MT-ND1, MT-ND2, MT-ND3, MT-ND4, MT-ND4L, MT-ND5, MT-ND6, MT2A, MTA2, MTAP, MTDH, MTFR2, MTHFD2, MTHFS, MTPN, MUTYH, MVK, MVP, MXD3, MXD4, MYADM, MYBL2, MYC, MYCBP, MYDGF, MYH9, MYL12A, MYL12B, MYL6, MYL6B, MYL9, MYO1F, MZT1, MZT2B, N4BP2L2, NAA10, NAA38, NAB1, NACA, NAP1L4, NARS1, NASP, NAXE, NBN, NCAPD2, NCAPD3, NCAPG, NCAPG2, NCAPH, NCAPH2, NCBP3, NCK1, NCOA4, NCOR1, NCR1, NDC80, NDE1, NDFIP1, NDFIP2, NDUFA1, NDUFA10, NDUFA11, NDUFA12, NDUFA13, NDUFA2, NDUFA3, NDUFA5, NDUFA6, NDUFA7, NDUFA8, NDUFAB1, NDUFAF8, NDUFB1, NDUFB10, NDUFB11, NDUFB2, NDUFB3, NDUFB4, NDUFB5, NDUFB6, NDUFB7, NDUFB8, NDUFB9, NDUFC1, NDUFC2, NDUFS2, NDUFS3, NDUFS4, NDUFS5, NDUFS6, NDUFS7, NDUFS8, NDUFV1, NDUFV2, NDUFV3, NEDD8, NEIL3, NEK2, NELFE, NENF, NFKB1, NFKB2, NFKBIA, NFU1, NFYC, NGDN, NHERF1, NHP2, NIFK, NIPAL1, NIPBL, NIPSNAP2, NKG7, NME2, NOL7, NONO, NOP10, NOP16, NOP56, NOP58, NPAS2, NPC2, NPDC1, NPEPPS, NPM1, NQO2, NR1H2, NRBP1, NRDC, NRM, NRROS, NSA2, NSD2, NSD3, NSMCE1, NSMCE4A, NT5C, NTAN1, NTPCR, NUB1, NUCB1, NUCB2, NUCKS1, NUCLEOLIN, NUDC, NUDCD2, NUDT1, NUDT21, NUF2, NUP210, NUP214, NUPR1, NUSAP1, NUTF2, NXT1, OARD1, OASL, OAZ1, OCIAD1, OIP5, ORAI3, ORC1, ORC6, ORMDL2, OS9, OSBPL8, OSTC, OSTF1, OTUB1, OTULIN, OXA1L, P2RY10, P4HB, PA2G4, PABPC1, PABPN1, PACS1, PAFAH1B1, PAFAH1B3, PAG1, PAICS, PAIP1, PAIP2, PAK2, PAM16, PAOX, PAPOLA, PARK7, PARP1, PARP14, PARVG, PAXX, PBK, PCIF1, PCK2, PCLAF, PCM1, PCMT1, PCNA, PCNP, PCNT, PCOLCE, PDAP1, PDCD1, PDCD4, PDCD5, PDCD6, PDE4B, PDE4D, PDGFA, PDHB, PDIA3, PDIA4, PDIA6, PDZD11, PEBP1, PEDS1, PELO, PES1, PET100, PFDN1, PFDN2, PFDN5, PFKP, PFN1, PGAM1, PGK1, PGLS, PGM3, PHAX, PHB1, PHB2, PHF11, PHF20L1, PHF3, PHF5A, PHGDH, PHPT1, PIK3AP1, PIK3CD, PIK3R1, PIM1, PIM3, PIN1, PITHD1, PKIB, PKM, PKMYT1, PKN1, PLA2G7, PLEC, PLEKHA1, PLEKHF2, PLGRKT, PLK1, PLK4, PLP2, PLSCR3, PMEPA1, PMF1, PMPCB, PNISR, PNN, PNP, PNRC1, PNRC2, POC1A, POLA1, POLD1, POLD3, POLD4, POLE3, POLE4, POLR1D, POLR1H, POLR2E, POLR2F, POLR2G, POLR2I, POLR2J, POLR2K, POLR2L, POLR3K, POMP, PPA1, PPDPF, PPIA, PPIB, PPIG, PPIH, PPIL1, PPM1G, PPP1CA, PPP1CB, PPP1CC, PPP1R12A, PPP1R18, PPP2CA, PPP2R1A, PPP2R5A, PPP4C, PPP4R2, PRADC1, PRC1, PRDX1, PRDX2, PRDX3, PRDX4, PRDX5, PRDX6, PRELID1, PRELID3B, PREX1, PRF1, PRKAR1A, PRKAR2B, PRKCSH, PRMT1, PRPF40A, PRPF8, PRPS1, PRR13, PRR5, PRRC2C, PRXL2B, PSAP, PSAT1, PSENEN, PSIP1, PSMA1, PSMA2, PSMA3, PSMA4, PSMA5, PSMA6, PSMA7, PSMB1, PSMB10, PSMB2, PSMB3, PSMB4, PSMB6, PSMB7, PSMB8, PSMB9, PSMC1, PSMC2, PSMC3, PSMC4, PSMC5, PSMD1, PSMD11, PSMD12, PSMD14, PSMD4, PSMD7, PSMD8, PSME1, PSME2, PSMG2, PSMG3, PSMG4, PSPH, PSTPIP1, PTBP1, PTGES3, PTGR1, PTMA, PTMS, PTOV1, PTP4A1, PTPN11, PTPN12, PTPN18, PTPN22, PTPN7, PTPRA, PTPRC, PTPRCAP, PTPRE, PTRHD1, PTTG1, PTTG1IP, PUM1, PVRIG, PXMP2, PYCR1, PYCR3, QARS1, QDPR, QSOX1, R3HDM4, RAB11B, RAB14, RAB27B, RAB37, RAB5C, RAB5IF, RAB7A, RABAC1, RAC1, RAC2, RACGAP1, RACK1, RAD21, RAD23A, RAD50, RAD51, RAD51AP1, RAD54L, RALGPS2, RALY, RAN, RANBP1, RANBP2, RAP1A, RAP1B, RAP2B, RAPGEF6, RASA3, RASAL3, RASGRP2, RBBP4, RBBP6, RBBP7, RBBP8, RBCK1, RBFOX3, RBIS, RBM17, RBM25, RBM3, RBM38, RBM39, RBM4, RBM42, RBM5, RBMX, RBPJ, RBX1, RCAN3, RCC2, RCSD1, REEP4, REEP5, REL, RELA, RELB, RER1, RETREG2, RFC1, RFC2, RFC3, RFC4, RFC5, RFLNB, RFXANK, RGCC, RGS1, RGS10, RHEB, RHEX, RHNO1, RHOA, RHOG, RIDA, RILPL2, RIOK3, RIPOR2, RMI2, RNASEH2A, RNASEH2B, RNASEH2C, RNASET2, RNF114, RNF130, RNF181, RNF187, RNF19A, RNF7, RNH1, RNPEPL1, RNPS1, ROCK1, ROMO1, RORA, RPA1, RPA2, RPA3, RPL10, RPL10A, RPL10L, RPL11, RPL12, RPL13, RPL13A, RPL14, RPL15, RPL18, RPL18A, RPL19, RPL21, RPL22, RPL22L1, RPL23, RPL23A, RPL24, RPL26, RPL26L1, RPL27, RPL27A, RPL28, RPL29, RPL3, RPL30, RPL32, RPL34, RPL35, RPL35A, RPL36, RPL36A, RPL36AL, RPL37, RPL37A, RPL38, RPL39, RPL4, RPL5, RPL6, RPL7, RPL7A, RPL7L1, RPL8, RPL9, RPLP0, RPLP1, RPLP2, RPN1, RPN2, RPS10, RPS11, RPS12, RPS13, RPS14, RPS15, RPS15A, RPS16, RPS17, RPS18, RPS19, RPS19BP1, RPS2, RPS20, RPS21, RPS23, RPS24, RPS25, RPS26, RPS27, RPS27A, RPS27L, RPS28, RPS29, RPS3, RPS3A, RPS4X, RPS4Y1, RPS5, RPS6, RPS6KA1, RPS7, RPS8, RPS9, RPSA, RRAS2, RRM1, RRM2, RSBN1L, RSF1, RSL1D1, RSL24D1, RSRC2, RTF1, RTN3, RTRAF, RUNX3, RWDD4, S100A10, S100A11, S100A13, S100A4, S1PR1, SAFB, SAFB2, SAMD9, SAMHD1, SAMSN1, SAP18, SARAF, SARNP, SARS1, SASH3, SAT1, SATB1, SCAMP3, SCAND1, SCARB1, SCLY, SCP2, SDF2, SDF2L1, SDF4, SDHA, SDHAF2, SDHB, SEC11A, SEC11C, SEC13, SEC61A1, SEC61B, SEC61G, SEC62, SEL1L, SELENOF, SELENOK, SELENOS, SELENOT, SELL, SELPLG, SEM1, SEMA4A, SEMA4D, SEPTIN1, SEPTIN6, SEPTIN7, SEPTIN9, SERBP1, SERF2, SERP1, SERPINB1, SERPINB6, SERTAD1, SET, SF1, SF3A2, SF3B1, SF3B2, SF3B4, SF3B5, SF3B6, SFPQ, SGK1, SGO1, SGO2, SH2D1A, SH2D2A, SH3BGRL3, SH3GLB1, SH3KBP1, SHCBP1, SHISA5, SHKBP1, SHMT2, SHOC2, SIGIRR, SIRT2, SIT1, SIVA1, SKA1, SKA2, SKAP1, SKP1, SLA, SLA2, SLBP, SLC1A5, SLC20A1, SLC25A26, SLC25A3, SLC25A39, SLC25A5, SLC25A6, SLC29A1, SLC2A3, SLC30A7, SLC35B1, SLC37A3, SLC38A2, SLC3A2, SLC44A2, SLC4A7, SLC71A2, SLC7A5, SLCO5A1, SLIRP, SLTM, SLX9, SMAP1, SMARCA5, SMARCB1, SMARCE1, SMC1A, SMC2, SMC3, SMC4, SMC6, SMDT1, SMIM11, SMIM20, SMIM3, SMIM7, SMS, SNAPIN, SND1, SNF8, SNRNP200, SNRNP25, SNRPA, SNRPB, SNRPB2, SNRPC, SNRPD1, SNRPD2, SNRPD3, SNRPE, SNRPF, SNRPG, SNRPN, SNU13, SNW1, SNX10, SNX2, SNX3, SNX6, SNX8, SOCS1, SOD1, SON, SORL1, SP110, SPAG5, SPC24, SPC25, SPCS1, SPCS2, SPCS3, SPINT2, SPN, SPPL2A, SPRING1, SPSB3, SPTAN1, SPTBN1, SPTLC2, SPTSSA, SQLE, SQOR, SQSTM1, SREBF2, SRGN, SRI, SRP14, SRP19, SRP9, SRPRA, SRRM1, SRRM2, SRRT, SRSF1, SRSF2, SRSF3, SRSF4, SRSF6, SRSF7, SRSF9, SS18L2, SSB, SSBP4, SSH2, SSR1, SSR2, SSR3, SSR4, SSRP1, ST13, ST3GAL4, ST6GALNAC2, ST6GALNAC4, STAG2, STAMBP, STAT1, STAT3, STIM1, STK10, STK17A, STK17B, STK38, STMN1, STMP1, STOML2, STRAP, STT3A, STX11, SUB1, SUCLG1, SUCLG2, SUDS3, SUGT1, SUMO1, SUMO2, SUN2, SURF4, SUSD3, SUV39H1, SUZ12, SWAP70, SYAP1, SYF2, SYNGR2, SYPL1, SYTL2, SYTL3, TACC3, TAF10, TAF15, TAF9, TAGAP, TAGLN2, TALDO1, TAP1, TAP2, TAPBP, TAPBPL, TARP, TARS1, TATDN3, TAX1BP1, TBC1D10C, TBC1D5, TBCB, TCEA1, TCEAL4, TCERG1, TCF19, TCF7, TCP1, TECR, TESC, TEX264, TEX30, TFDP1, TGFB1, TGIF1, TGS1, THRAP3, TIAL1, TIFA, TIGIT, TIMELESS, TIMM10, TIMM13, TIMM17A, TIMP3, TIPARP, TIPE2, TK1, TKT, TLE5, TM9SF2, TM9SF3, TMA7, TMBIM4, TMBIM6, TMC6, TMC8, TMCO1, TMED10, TMED2, TMED3, TMED4, TMED7, TMED9, TMEM123, TMEM126A, TMEM128, TMEM131, TMEM131L, TMEM147, TMEM14C, TMEM156, TMEM160, TMEM165, TMEM167A, TMEM208, TMEM256, TMEM258, TMEM263, TMEM40, TMEM50A, TMEM59, TMEM9, TMEM97, TMIGD2, TMPO, TMSB10, TMSB4X, TMX1, TNFAIP8, TNFRSF10D, TNFRSF18, TNFRSF1B, TNFRSF25, TNFRSF4, TNFSF10, TNFSF14, TNKS2, TOMM20, TOMM22, TOMM5, TOMM6, TOMM70, TOP1, TOP2A, TOP2B, TOPBP1, TOR1A, TOR3A, TOX2, TPI1, TPM3, TPM4, TPRKB, TPST2, TPT1, TPX2, TRA2B, TRAF1, TRAF3IP3, TRAF4, TRAM1, TRAPPC1, TRAPPC4, TRAPPC5, TREML2, TREX1, TRIM25, TRIM28, TRIM38, TRIP13, TRIR, TRMT112, TROAP, TRPM7, TRPS1, TSC22D3, TSPAN2, TSPAN3, TSPAN31, TSPO, TTC1, TTF2, TTLL12, TUBA1A, TUBA1B, TUBA4A, TUBB, TUBB4B, TUBG1, TUBGCP2, TUFM, TWF2, TXK, TXN, TXNIP, TXNL1, TXNL4A, TYMS, U2AF1, U2AF1L4, UBA2, UBA52, UBAC2, UBALD2, UBB, UBC, UBD, UBE2A, UBE2B, UBE2C, UBE2D2, UBE2D3, UBE2E1, UBE2E3, UBE2G1, UBE2G2, UBE2I, UBE2L3, UBE2N, UBE2Q1, UBE2S, UBE2V1, UBE2V2, UBE4A, UBL4A, UBL5, UBQLN1, UBR7, UBXN4, UCP2, UGCG, UHRF1, UNC119, UNC93B1, UNG, UPF2, UQCC2, UQCC3, UQCC5, UQCRB, UQCRC1, UQCRFS1, UQCRH, UQCRQ, URI1, USP1, USP15, VAMP5, VAPA, VASP, VAT1, VBP1, VCF1, VCP, VDAC2, VDAC3, VIM, VMP1, VPS13C, VPS25, VPS28, VPS29, VPS36, VRK1, VSTM2L, WARS1, WAS, WBP11, WBP2, WDHD1, WDR1, WDR43, WDR74, WDR76, WDR83OS, WWP1, XBP1, XCL2, XRCC1, XRN2, XTBD1, YARS1, YBX1, YBX3, YIF1A, YIF1B, YIPF4, YPEL3, YTHDC1, YTHDF2, YWHAB, YWHAE, YWHAH, YWHAQ, YWHAZ, YY1, ZAP70, ZC3H10, ZC3H15, ZC3HAV1, ZCRB1, ZDHHC4, ZFAND2B, ZFP36, ZFP36L1, ZFP36L2, ZMYND11, ZNF292, ZNF326, ZNF414, ZNF511, ZNF593, ZNF706, ZNHIT3, ZNRF1, ZWINT, ZYX
Column: pnas.2404536121.sd03.xlsx-Suppl_resource_for_Fig5-gene

Paper: PMC11317613
